Paper: PMC11346364
Gene lists read by software from the paper's tables and supplementary files (Rummagene). Names were converted to human gene symbols, whatever the organism studied; row order is not kept.

Column: evae174.nxml-Table_2-Gene_name_abbreviation
Genes (19): AMBP, ART1, BTN2A2, C3AR1, CLEC12B, CTC1, DMBT1, FCGR2C, FCRL5, GIMAP7, IFI44, LIN37, MUC2, OBSCN, OR4K1, OR52K1, PRF1, SAMD9, TCHH
